Paper: PMC7517826 (part 6 of 13)
Gene lists read by software from the paper's tables and supplementary files (Rummagene). Names were converted to human gene symbols, whatever the organism studied; row order is not kept.

Column: 13045_2020_941_MOESM14_ESM.xlsx-P20-Unnamed_0; 13045_2020_941_MOESM14_ESM.xlsx-P20-gene
Caption: BMMCs. We used Microwell-seq on three healthy donors and established the analysis pipeline (Fig. S**1**)  Additional file 14: Table S1. Marker genes of individual t-SNE map
Genes (817): FBP1, ERP29, CD37, CD99, HLA-DMB, CTSD, GLRX5, RGS2, DRAM2, SRSF2, AIF1, RPL37, SEC61B, CST3, GTF2A2, CYCS, ENO1, RPLP1, DERL1, RPS26, CENPW, POLR2I, HMGB1, RAB27A, METAP2, RPL6, SH3BGRL3, RPS3A, ARPC5, RPL23, GNG5, HMGN2, GSTK1, LXN, MRPS18C, NDUFB4, SLC25A5, LRPAP1, METTL5, TIMM9, IMPDH2, HSPA8, NCF2, C11orf58, RPL32, TCN1, TKT, ECH1, SDC1, SERPINI1, CD81, NARF, CEACAM8, HDC, TENT5A, PIM2, GRN, LGALS3, MT-CO2, VIM, CCNI, RHOG, HLA-DRA, NAP1L1, HNRNPA2B1, PCBP1, MORF4L1, LARP1, ELANE, AP2M1, HCLS1, RPL23A, CDK2AP2, FDPS, RNF130, SYNGR1, LAIR1, MRPL57, RPL36, CCT3, P4HB, ANKRD22, SRRM2, RAB7A, FYB1, SUB1, EIF2S2, S100B, HLA-A, HM13, MT-ND2, RPL37A, FPR1, BSG, ITM2C, ABRACL, OLFM4, ATP5MC2, RPL19, S100A4, RPS27A, GSTO1, GSTP1, MS4A6A, HSP90B1, TMEM14B, PRDX6, CWC15, RPL35A, RPL30, RAD23A, AGTRAP, PHB1, CARD16, CLEC11A, JPT1, ATF4, TPT1, DPM2, TSPO, TYMS, VCAN, HIGD2A, NUCB2, HBG2, S100A11, ATP6V1F, PDLIM1, MRPL20, CEBPE, CHCHD7, CALR, SELENOK, HSPA5, UBA52, ATP5PB, EMP3, S100P, COX17, TXNDC17, ZFP36L2, EAF2, RPL31, ANXA2, RABAC1, GPI, CFL1, LMO4, RPS10, REEP5, MCEMP1, CYTL1, ANP32A, SNX3, CHMP2A, HCST, RAN, CTSG, PSMG1, LGALS9, DRAP1, FAM174C, MRPS7, RBX1, ATP5F1A, LSM4, FECH, CD177, DBI, SPCS3, RPL4, CLIC1, HSH2D, SELENOH, THEMIS2, MT-ND3, TBCB, MRPL33, HMGN3, NUDC, ATP5IF1, PSMA7, HNRNPA1, PFDN5, RPL12, RPL3, CAPZB, RRM2, FBL, SH3BGRL, PIM1, RPS23, RNASE6, YTHDF2, ACTB, YBX1, H3-3B, LRRFIP1, NUCLEOLIN, ELOB, DERL2, PRTN3, SMIM24, NDUFA8, SLC75A1, NPM1, PFN1, CD36, OAT, SOD1, CD79A, CIAO2A, HSPE1, MPO, ALOX5AP, ARRB2, PTK2B, ANXA3, COX8A, GTF3C6, CD63, CNIH4, LITAF, RPS12, SIVA1, TAGLN2, HINT1, SMIM1, TPP1, RAP1B, SLIRP, RTN3, PGD, SEC62, ADRM1, GLRX, ITGB2, MRPL27, S100A9, SSR4, DDT, RPL10A, REXO2, DEFA3, SPN, PET100, TXN, SON, YWHAB, C1orf162, PRSS57, SNRPF, ATP5MC1, AURKAIP1, RNASE3, GMFG, ARL6IP1, UBE2I, HLA-C, BLVRA, UBE2D2, VAMP8, GDI2, SOX4, HMGN1, LDHA, UBAC1, RPL36AL, RPLP0, CALM3, NDUFA13, SELENOM, PTTG1, SRGN, CD24, LCN2, RBM3, ARL6IP5, SIL1, FAM178B, RAC1, HMGA1, EEF1D, SLC25A37, NME4, GABARAPL2, CASP3, TPRKB, HSPD1, QPCT, PCBP2, PLAC8, CD38, DYNLRB1, SNU13, BANF1, PSMD7, TUBA1A, PA2G4, ALAS2, RPS27L, EEF2, SSBP1, MNDA, COX6C, HNRNPH1, SLPI, SNRPD2, MS4A3, PPIB, SEC11C, TIMM8B, RPS21, TMEM176B, LCP1, PADI4, RPL27A, BUD31, COTL1, CACYBP, IGLL5, RPL27, TRH, S100A6, NHP2, RPS20, RNASE2, NSUN5, APOBEC3C, VDAC3, SAMHD1, WDR83OS, NDUFB6, RPS3, LAPTM4A, NONO, EEF1A1, DAZAP2, HLA-DPB1, RPL14, ARPC2, APOC1, RAB31, NDUFC1, AHSP, RGL4, CAP1, MSRB1, DEFA4, CTSS, CALM2, LAMTOR4, GPX1, SPCS1, SRP9, DNAJC15, JUNB, LAPTM5, RHOA, VSIR, RPL41, PSMB4, ATP5MK, SEPTIN6, TIMP1, APLP2, PCMT1, SRSF10, SRSF11, TXNL1, HSP90AA1, TUBB, RPL5, AKR1C3, GUK1, NDUFB9, RPL8, RPL39, MRPS34, HNRNPK, FBXO7, GCA, DAD1, NCF4, TFF3, NDUFB11, EEF1B2, SLC25A39, RNASET2, YWHAE, COX6A1, TMBIM6, LGALS2, SRSF3, MRPL51, PLBD1, TMSB10, TSC22D3, GSN, HNRNPC, MSN, JCHAIN, KLF6, IFITM2, NDUFAB1, ROMO1, NDUFA6, CYSTM1, UBE2L6, HNRNPU, KLF1, COX7B, TUBA1C, NDUFC2, FKBP1A, CTSB, RFESD, RPA3, TMBIM4, MRPL21, TRA2B, SDF2L1, BOLA3, ILF2, STMN1, SERPINB1, RPS13, FCER1G, ERH, RPS2, SELENOS, SNRPB, CD34, SF3B5, ZFP36, EVI2B, EIF3M, RPS24, LUC7L3, RANBP1, DNAJC9, GLIPR1, RPS29, TMEM14C, PRDX3, CEBPA, RPS15A, POMP, SKP1, LSP1, CNPY3, BLOC1S1, TAF9, SSR3, OST4, SCNN1B, APMAP, UQCRFS1, PCNA, TPM4, PRDX1, RILPL2, TFRC, TRAM1, CLU, GYPC, SARAF, TMA7, LSM5, TMSB4X, CCNDBP1, ASAH1, NFE2, PRDX4, LGALS1, ACTG1, RSRP1, GNAI2, MT-ND4L, HP, CNN2, CTSC, HLA-DRB1, MYL12B, CYC1, ADISSP, CAMP, TBCA, SEC61G, NME1, HERPUD1, RPS14, PABPC1, OAZ1, IFITM3, MACROH2A1, LAMTOR2, S100A12, LY86, CPVL, RPL22L1, EIF1AY, CBX3, MIF, PEBP1, VKORC1, PTGES3, GRK2, HSP90AB1, DUSP1, XBP1, CAPG, DEK, COXFA4, RPS11, TNFSF13B, PCLAF, HLA-DPA1, BTG2, DDX17, CALM1, ENY2, FKBP2, NDUFA1, HNRNPF, TUBA4A, RPS4Y1, SNRPC, PTMA, GYPB, EIF1B, ESD, PYGL, GFUS, ATP5MF, RBM8A, ORM1, UQCC2, FIS1, AZU1, NOP10, ATP5MC3, SFT2D1, MRPL40, PSMD8, MGST3, SAT1, FCN1, PGLYRP1, SLC25A6, CD96, ARLN, HBA2, CANX, NDUFS5, RPS28, PLP2, SERP1, MGST1, FKBP3, YWHAZ, RPL18A, NOP58, CD53, EIF4G2, TUBA1B, SNRPG, LTA4H, CXCR4, ITM2B, BPI, GLUL, NOP16, MYL4, NDUFB7, EIF3H, GTF3A, RPL7A, UQCRQ, CAT, COMT, SRI, TMEM176A, EMB, TFDP1, ETFA, THOC7, H2AZ1, UBB, TUBG1, C1QBP, EIF3I, PLPP5, HMGB2, EIF1, CD82, PRDX2, MMP9, IDH2, PSAP, SSB, CNRIP1, EIF5A, CLTA, TPGS2, RAC2, FKBP11, VSTM1, GATA2, AK2, IGFBP7, FGR, RBMX, FADS2, RPL26, NDUFAF3, EIF5B, DNAJC19, GADD45GIP1, ARHGDIB, SERF2, PSMB1, UBC, MYL12A, SUMO2, RNASEH2C, DUT, PDCD6, STXBP2, EIF3E, GYPA, MYDGF, SLC4A1, MORF4L2, GNAS, ISG20, CD74, MPC2, MRPL50, HLA-DMA, ACTR2, HSBP1, RPS7, CSF3R, DDX5, RPL7, PRMT1, POU2AF1, CYBB, TRMT112, BRK1, PSME1, TAX1BP1, RPS18, CAPNS1, GYG1, NKG7, TNFRSF17, DERL3, CORO1A, LYZ, HBA1, ANAPC11, SERBP1, ISCU, S100A10, RPL34, CKS1B, FTH1, HNRNPD, SCCPDH, TYROBP, TUBB4B, NDUFB1, GAPDH, ANP32B, RNF5, RHEX, ARPC1B, YWHAQ, STMP1, TALDO1, NICOL1, PSMB7, RPL38, CCT2, PSMB6, LST1, BTG1, SRSF5, ATP5F1C, SORL1, SERPINA1, HMBS, DUSP22, RPL36A, TMEM258, ARF1, PDIA3, EIF3F, IGLL1, CD44, CD14, HNRNPA3, TSC22D1, FTL, NDUFB8, CFD, MYL6, LIMD2, RPS5, PAICS, PSMA1, B2M, BTF3, NOPCHAP1, ATP6AP2, CEACAM6, RPL10, VBP1, CKLF, ALAD, ATP5PD, NPC2, ACTN4, MCM7, ST13, CSDE1, CPA3, STOM, LDHB, ELOC, S100A8, NUTF2, HBD, SNRPE, FOS, HLA-B, H2AZ2, CDA, MT-ATP6, ZNF706, RTRAF, RPS27, COX5B, SLC25A3, GPX4, RETN, APEX1, TXNDC15, CSTA, CDKN3, HPGDS, PKM, MRPL52, RPS25, PRDX5, MMP8, ARG1, MTCH2, PILRA, PSMF1, MANF, TPSB2, HBB, ACP1, HSPB1, CKS2, NDUFA10, PARK7, ANXA1, TIMM13, CST7, RPL15, RPL24, HEMGN, RPL9, ARPC3, BCL2A1, SET, PDIA6, RACK1, IL2RG, EIF4E2, OSTC, EIF4A2, SELL, UBE2D3, HBM, PPIA, RPSA, RPS16, MRPL16, BLVRB, RPS6, HEBP1, AP2S1, UROD, CHI3L1, CTSA, ITM2A, RPS19, MZB1, CEACAM1, ANK1, SRSF7, TMED10, RPL13A, GPSM3, LTF, TMED2, UCP2, UPF2, HLA-E, KDELR1, CLEC12A, PHB2

Column: 13045_2020_941_MOESM14_ESM.xlsx-P21-Unnamed_0
Caption: BMMCs. We used Microwell-seq on three healthy donors and established the analysis pipeline (Fig. S**1**)  Additional file 14: Table S1. Marker genes of individual t-SNE map
Genes (383): PSMA2, HLA-DRB1, REEP5, PCLAF, UBB, DERL2, LGALS12, VAPA, MPO, NDUFB7, ARL6IP1, MRPL24, WASHC3, POLR2L, GGH, SLC25A51, FKBP7, HLA-DRA, EDF1, SPCS1, UBE2J1, IFITM1, S100A6, CD24, PRDX1, PRDX4, NDUFS6, RSU1, GADD45GIP1, NOL7, CISD2, NSD3, G0S2, EIF2S2, SUPT4H1, MT-ND3, COX7B, COX6C, LSM4, MZB1, CCDC167, SAT1, NDUFA11, CAMP, DAD1, SEC11C, TSPO, EAF2, CNPY2, TUBB, ATP5MJ, UBE2V2, SNX17, SNU13, CD177, EMP3, PSMA5, IL32, RPS3, HSPE1, ORM1, EXOSC8, PSMB2, LTF, DNAJC15, RNASE2, ANAPC11, CIAO2B, TMSB4X, SPCS3, RAP1A, LARP7, PKM, GYG1, LRPAP1, CD27, CD38, ATP5PO, PRDX2, CEACAM6, PDIA3, SUMO1, CCDC12, NDUFA13, ANXA1, CYC1, NDUFA12, BUD23, GMPPB, S100A12, LGALS13, MYL12A, LCP1, AP2S1, SELENOS, CDKN3, HP, P4HB, NHP2, GLRX, MRPL22, TMEM147, COPS9, RAB31, UBE2C, HERPUD1, IFI27L2, SNRPE, COX5A, JTB, PLAC8, DEFA4, NDUFA2, COL17A1, CST3, PTMA, ARF4, PSAP, SNRPB, HSPA5, MCEMP1, GPX1, DERL3, S100A10, YIF1A, FKBP14, ANXA3, ANXA2, SDF2L1, TPD52, CEACAM8, NDUFB8, SOD2, CAPZB, LMAN1, RETN, TMED10, MPC2, RABAC1, CD52, CD44, RNASEH2B, RNF181, PLAAT2, OAZ1, BTF3, COX6A1, SRP72, PLBD1, ATP6V0D1, GLRX2, LCN2, ARHGDIB, TPI1, NDUFA6, CRELD2, CSF3R, NUCB2, ISG15, ATP5F1C, DNAJB11, ITM2C, CD63, ITM2A, CTSW, S100P, DDX5, LSM5, STOM, YBX1, PLPP5, FKBP11, BTLA, CHI3L1, RPL36AL, HMGN1, RPA3, RNASE3, SMC4, TMED9, APMAP, CKS2, ALOX5AP, ERGIC3, PDIA4, TMEM167A, DUT, MGST3, NGFR, CRISP3, TXNDC17, CARD19, LAMTOR1, DUSP1, SSR1, MSRB1, ATP5MC1, BPI, RPS13, CHCHD10, ATP6V0E1, RBX1, RAE1, CLEC12A, NDUFAF3, CDA, LRRFIP1, LTB, PSMB1, ARL6IP5, ATP5MK, SNRPD3, CYCS, ATP5F1B, SYNGR1, TMA7, GUK1, PPA1, FOS, CFL1, PRTN3, MANF, PRDX3, KRT10, CD99, TMEM123, NDUFA3, UBE2L3, PGK1, CTSS, ZDHHC12, ATP5PF, APOBEC3C, MLEC, SERP1, VAMP2, LMAN2, SEC62, VIM, NAA38, NCOR2, RPL31, AZU1, LSM3, SERF2, SRM, SLIRP, DCTN5, GNG5, SLC25A5, GLRX3, POMP, CCL5, LYZ, ELANE, SSR3, MNDA, GNLY, STAT1, YWHAE, EIF5, SPI1, PDIA6, MZT2B, SELENOH, PET100, TAGLN2, SSR2, CALM2, ISG20, MT2A, CTSG, UQCRH, CUTA, SRSF3, TCN1, ITM2B, PSMD7, CEACAM1, SELENOT, FCGR3B, COX7B2, COX8A, GTF3C6, SERPINB1, PSMA3, ARG1, TNFRSF17, NUSAP1, TK1, NDUFS5, RGL4, PSMD8, NDUFA1, SLPI, KDELR2, HOPX, CKS1B, NDUFB6, NDUFB2, ANP32B, GPX4, NOP10, CST7, PHPT1, CHMP2A, PADI4, UFM1, ADRM1, RPL35, PSMB5, PPIA, ALG5, MAD2L1, CSTA, LST1, IFIT3, PCMT1, YWHAH, CD82, ERH, CFP, PSMB7, OSTC, RPN2, PRELID1, CLTA, TMED2, ATP5ME, GCA, MYL6, MMP8, IFITM2, SNRPF, SNRPD1, PRMT1, RPS25, SVIP, H4C3, PSMB6, DDOST, LITAF, PDCD5, GRN, MS4A3, NDUFB3, NDUFA9, IGLL5, PGLYRP1, PYURF, MRPL20, DEFA3, NKG7, LUC7L3, ATP5IF1, STMN1, AURKAIP1, PSMB8, MED4, SNRPG, HMGB2, MRPL51, CACYBP, CLPTM1L, RANBP1, BLVRB, PYCARD, FPR1, HAX1, ATP5MF, CALM3, NDUFAB1, FKBP1A, SUMO3, PIM2, COPZ1, CYSTM1, NDUFB4, PARK7, TMCO1, SELENOK, HMGN2, FCN1

Column: 13045_2020_941_MOESM14_ESM.xlsx-P21-gene
Caption: BMMCs. We used Microwell-seq on three healthy donors and established the analysis pipeline (Fig. S**1**)  Additional file 14: Table S1. Marker genes of individual t-SNE map
Genes (426): PRDX3, ARL6IP5, HSPA8, TSPO, UBE2V2, YBX1, TCN1, VAMP2, UQCRQ, VAPA, TMEM123, ANAPC11, PSMB5, LSM5, FCN1, ALOX5AP, CAPZB, MS4A3, CTSS, SEC61B, GNG5, IFITM3, AP2S1, CD52, NDUFS6, CALM3, RNASE2, CEACAM8, SSR1, IFITM1, ANXA1, REEP5, PGLYRP1, POMP, IFITM2, SRGN, MAD2L1, CD63, AZU1, SOD2, PSME2, RPN2, CUTA, MRPL24, RAN, WASHC3, CTSW, RANBP1, CSTA, LRRFIP1, RPL31, PKM, COX17, MCEMP1, HLA-A, ARL6IP1, DEFA3, CEACAM6, MT-ND3, MANF, PADI4, GMPPB, PYCARD, ANXA2, SLC25A5, SELENOH, ANXA3, SPCS3, RAB31, NDUFB3, ZNF706, ITM2B, DNAJC15, GTF3C6, LARP7, LMAN1, ARF4, RNF181, SRSF3, MZT2B, DERL2, RPS13, NDUFB8, PDIA3, DDOST, RAE1, ATP5MC1, ATP5PF, S100A10, HMGN1, DEFA4, SPCS2, MED4, RNASEH2B, CD74, ADRM1, HERPUD1, HMGN2, TMED10, SELENOS, NDUFB6, SELENOK, TPI1, NDUFAF3, SAT1, NOL7, COX8A, CYCS, CFP, RPA3, ARHGDIB, ARG1, RABAC1, H2AZ1, CKS1B, HSPA5, COX7B, MZB1, CLEC12A, TK1, LCN2, IL32, PPIB, SVIP, H3-3B, GMFG, CD177, KRT10, COPE, DDX5, EMP3, B2M, NDUFAB1, PSMB1, LITAF, ISG20, TMED2, DUT, PRDX4, COL17A1, ITM2C, ATP5MC3, HLA-E, CACYBP, YWHAE, P4HB, ACTB, GGH, NDUFB2, PCMT1, UBE2C, FKBP1A, LSM4, ATP5F1B, TMA7, HSP90B1, ANP32B, EDF1, TPD52, GPX1, HSPE1, SNX17, LTB, SLPI, VIM, NUSAP1, GRN, CD38, CKS2, RNASE3, ATP5MK, UBE2J1, BPI, MMP8, ELANE, NDUFB4, H4C3, SNRPF, SYNGR1, AURKAIP1, CRELD2, NDUFA3, RGL4, RPS3, OST4, GPX4, CST3, LYZ, EXOSC8, COX6A1, LGALS1, SRP72, NAA38, EIF2S2, NUCB2, RSU1, LMAN2, PRMT1, APOBEC3C, YIF1A, CLPTM1L, PET100, UBE2L3, RAP1A, PRDX1, SERF2, FTH1, PLBD1, OSTC, SUB1, TMCO1, NHP2, GCA, LCP1, COPS9, COPZ1, S100A8, PSAP, TUBB, MLEC, COX7A2, TMEM167A, CD82, FKBP11, MPC2, SEC11C, UQCRH, CHMP2A, CYBA, SPCS1, LAMTOR1, ATP5MF, GNLY, BTF3, PRDX2, MYDGF, CLTA, OAZ1, PPA1, CDKN3, NDUFS5, ATP5MJ, DERL3, SNRPD1, PFN1, DUSP1, RPS25, CAMP, CEACAM1, FKBP2, UFM1, TAGLN2, HLA-C, COX6C, NSD3, XBP1, CCDC167, PRELID1, PSMB7, SLIRP, PSMD8, TMED9, SERP1, MSRB1, YWHAH, CYC1, SUMO1, TMEM258, NKG7, GADD45GIP1, CIAO2B, PHPT1, HMGB2, PSMB3, CARD19, PLAC8, G0S2, SDF2L1, EAF2, CST7, SSR3, PSMB2, ZDHHC12, ALG5, ELOB, NCOR2, IFI27L2, RPL35, TMSB4X, PCLAF, COX6B1, STMN1, NDUFA1, CNPY2, PPIA, PTMA, CALM2, NOP10, LTF, CHI3L1, PSMB8, SNRPG, MGST3, MT2A, PDCD5, STAT1, CD24, PRTN3, DNAJB11, PDIA6, ERGIC3, RETN, HLA-DRA, MRPL51, TXNDC17, PYURF, ATP6V0E1, ATP6V0D1, CRISP3, GYG1, APMAP, SUMO3, TMEM147, HAX1, JTB, ITM2A, UBB, FOS, TNFRSF17, PSMB6, SRM, S100P, CTSG, NDUFB7, S100A12, PLAAT2, HLA-DRB1, MPO, MIF, TYROBP, S100A9, PSMA5, MNDA, H2AZ2, PLPP5, HOPX, BUD23, LRPAP1, BLVRB, FCGR3B, NDUFA6, CDA, ERH, GUK1, DAD1, SNRPB, MYL12A, DCTN5, HMGB1, CCDC12, HLA-B, FPR1, NDUFA11, CCL5, COX5A, CD27, CFL1, RPL36AL, PSMA2, CSF3R, SNU13, CD99, IGLL5, SMC4, SELENOT, ORM1, PIM2, ATP5F1C, GLRX, MYL6, CD44, SSR4, SNRPE, PDIA4, POLR2L, LUC7L3, SELL, ATP5IF1, CALM1, PSMD7, SEC62, STOM, CYSTM1, NDUFA9, SUPT4H1, EIF5, SPI1, LST1, IFIT3, HP, ATP5PO, TMBIM6, NDUFA13, PSMA3, FTL, PGK1, SSR2, TUBA1B, KDELR2, NDUFA2, S100A11, CHCHD10, MRPL22, ISG15, JCHAIN, LSM3, CHCHD2, PARK7, ATP5ME, CISD2, SEC61G, SNRPD3, MRPL20, SERPINB1, S100A6, RBX1

Column: 13045_2020_941_MOESM14_ESM.xlsx-P22-Unnamed_0
Caption: BMMCs. We used Microwell-seq on three healthy donors and established the analysis pipeline (Fig. S**1**)  Additional file 14: Table S1. Marker genes of individual t-SNE map
Genes (121): ANXA2, ATP5IF1, FCN1, PPIE, CDA, RPS17, SYNGR2, TUBB1, CFD, SELENBP1, EIF5A, COX7B, MT-ND2, MPC2, TYROBP, MGST3, GHITM, SEC11C, ANAPC11, SLIRP, LCN2, TRMT112, CTSG, TMEM14B, PGLYRP1, UQCC2, ATP5MC3, ABRACL, STMN1, JCHAIN, NDUFAB1, HMGB2, SRI, HERPUD1, RNF7, ATP5MF, P4HB, TSPO, CA11, TIMM8B, UCP2, HNRNPD, ANXA1, SLC4A1, LGALS1, CAPZB, AP2M1, CST3, SLC25A39, RPL8, PTGDS, COX17, RANBP1, HEMGN, S100A9, GYPB, RPL27, PCLAF, FTH1, SSB, NOP10, BLVRB, SELENOS, UROD, METAP2, VPS29, PRDX3, TFRC, CALM2, CAMP, VDAC3, ALAS2, DEFB1, PSMB5, ALOX5AP, GSTO1, SPG7, TCP1, RNASE2, VIM, ELANE, TXNL1, SLC25A37, MRPL27, TYMS, SNCA, ATP5F1E, BLOC1S1, GUK1, S100A8, ATP5MC1, SSR4, SIVA1, ERH, SNRPF, HMBS, SDF2L1, TMEM258, CA2, LAGE3, ELOC, RETN, S100A12, DEFA3, S100A6, CCNB1, CCT5, FECH, EEF2, NDUFA6, SLC25A5, HSPE1, SNRPG, MZB1, NDUFC1, ANP32B, LTF, CD36, GYPA, SPCS2, FBXO7

Column: 13045_2020_941_MOESM14_ESM.xlsx-P22-gene
Caption: BMMCs. We used Microwell-seq on three healthy donors and established the analysis pipeline (Fig. S**1**)  Additional file 14: Table S1. Marker genes of individual t-SNE map
Genes (142): MPC2, RANBP1, HBM, SPG7, RETN, HMGB1, CAPZB, CDA, STMN1, S100A9, S100A12, TYROBP, CCT5, RNASE2, NDUFC1, CA2, GSTO1, NOP10, SSR4, ELANE, ANXA2, GUK1, DEFA3, NUSAP1, SLC25A5, SLC25A39, TXNL1, METAP2, CA1, HBD, HEMGN, FBXO7, PRDX2, PCLAF, TIMM8B, NDUFAB1, VPS29, ATP5IF1, SSB, GHITM, SYNGR2, MRPL27, CST3, TCP1, ATP5MF, CAMP, PTTG1, RPS17, SLIRP, LGALS1, ATP5MC3, HBB, SLC4A1, MZB1, SNCA, AP2M1, SNRPF, VIM, UCP2, TMEM14B, FCN1, CALM2, SDF2L1, FTH1, GYPA, ANP32B, ABRACL, LYZ, HMBS, MT-ND2, SELENBP1, ELOC, CTSG, S100A6, ERH, ANAPC11, SPCS2, ARL6IP1, PTGDS, VDAC3, FECH, PPIE, TUBB, HMGB2, SELENOS, COX7B, PRDX3, SLC25A37, GYPC, COX17, LTF, ALAS2, HMGN2, SNRPG, AHSP, BLVRB, RNF7, RPL27, MGST3, BLOC1S1, H2AZ1, RAN, UBE2C, LAGE3, LCN2, ALOX5AP, NDUFA6, HBA2, SEC11C, RPL8, UROD, CD36, ATP5MC1, HSPE1, TYMS, TFRC, GYPB, ANXA1, SRI, PSMB5, S100A11, SIVA1, EIF5A, TRMT112, JCHAIN, IFITM2, HERPUD1, P4HB, ATP5F1E, HNRNPD, TMSB4X, CALM3, CCNB1, PGLYRP1, S100A8, CFD, TUBA1B, EEF2, TMEM258, TSPO, HBA1, UQCC2

Column: 13045_2020_941_MOESM14_ESM.xlsx-P23-Unnamed_0
Caption: BMMCs. We used Microwell-seq on three healthy donors and established the analysis pipeline (Fig. S**1**)  Additional file 14: Table S1. Marker genes of individual t-SNE map
Genes (347): ATP5F1C, ROMO1, RGS2, ANXA13, LTA4H, LSM3, MRPL27, GZMA, MS4A7, NPC2, CD99, SLC25A5, UROD, IFITM2, RPS27, RPS4X, REXO2, ITGB2, MT-ATP8, UQCRB, LCN2, BLOC1S1, DNAJC19, DUT, HSP90B1, PSMA4, SERPINB1, NAP1L1, COX6A1, AKR1C3, ATP5PO, CDA, SEC61G, NME1, UBE2V2, TALDO1, GYPB, RNASE2, C1orf162, CRISP3, SELENOK, HSPA8, MPC2, NDUFAB1, GYPA, AK6, RPL7, HERPUD1, DYNLL1, POLR2K, RPS26, MZB1, RPL29, NDUFB3, CYSTM1, SMIM24, RGL4, RHAG, ANP32B, MT-CO1, SH3BGRL3, ANAPC11, ELANE, SNRPC, CCL4, BOLA3, NDUFS5, TIMM8B, SUPT4H1, ARF4, SLIRP, DECR1, EIF3E, PPIB, IFITM3, RHOA, ENY2, TUBB1, RGCC, PRR13, DEFB1, VAMP8, METAP2, NDUFA13, SNRPD3, PCNA, TKT, POMP, GIMAP7, DNAJC15, MRPL13, DBI, EEF1E1, XBP1, RBM8A, TMEM156, HLA-A, ARL6IP5, SELL, SPCS2, CSTB, SPINK2, SPCS3, PTPRC, CARD16, CENPW, TCN1, PGLYRP1, MS4A3, TUBB, ATP5ME, MYL4, TXNIP, RPS3A, PCBP1, CD63, GSTO1, HSP90AB1, HIGD1A, RBX1, SRI, PIN4, EAF2, LCP1, SH3BGRL, MGST1, NHP2, CD48, PSME2, GNG5, GYPC, CSTA, S100A10, FCER1G, SLPI, SOD1, COX5B, TRMT112, RACK1, NDUFA1, PSMB6, HSPE1, SOX4, ANXA11, CYCS, CLEC2B, SSR2, MMP8, VPS29, LRRFIP1, BPI, HEMGN, HSP90AA1, COX17, COX8A, DUSP1, PLBD1, CKS2, MT-ND4L, CKS1B, SNRPF, MRPL22, TFF3, SLC25A37, RPL22L1, EIF2S2, HLA-E, PRTN3, VIM, P4HB, YBX1, PRDX4, TAF9, MPO, ALOX5AP, DERL3, PRDX3, IL2RG, SSR3, TMED9, LSM5, NDUFA2, CD74, MRPL33, NDUFA11, EMB, EDF1, SLC4A1, EIF3H, MYDGF, ATG3, SERPINA1, SNRPD1, PCLAF, FCGR3A, HINT1, COX5A, MNDA, FKBP2, CYBA, ZNF706, SAT1, PA2G4, OLFM4, ARLN, TMEM14C, OAZ1, ANXA3, ATP5PB, NAA38, ATP5PD, SPN, CD24, PSMA2, TPRKB, ATP5MC1, LTF, RAB27A, GNAS, TMEM14B, DPY30, ATRAID, CA12, POLR2I, TMEM59, TSPO, HMBS, DYNLT1, LGALS1, CAPZB, GLRX2, STMP1, SYNGR1, FKBP11, KGD4, CD36, NDUFC1, HBG2, FTH1, NDUFB7, TIMP1, NDUFB1, RAC2, CD52, RBIS, H2AZ2, NPM1, COX7B, LST1, OSTC, PPIA, PFDN4, PRDX6, HMGN1, OAT, AIF1, CST7, VBP1, FTL, PSMB3, MRPL52, EEF1B2, HLA-C, SEC62, UQCRQ, NDUFB6, POLR2L, HCST, CD59, ZFP36L2, CDKN1C, CEACAM8, RPL26, DAZAP2, SUMO1, HLA-DPA1, TNFRSF17, ACTR2, CLC, S100A4, S100P, ATP5MJ, ATP5IF1, CYBB, PRDX5, RETN, ACP1, VDAC3, TFRC, PABPC1, SEC11C, CD3D, ENO1, RTRAF, NDUFB9, OST4, ARL6IP1, ARPC5, ANXA2, FKBP1A, MYH9, RNASE3, RPA2, IL32, ERH, UQCC2, JTB, ALAS2, MAGOH, UBE2T, SPCS1, CA2, MRPL51, CAT, PET100, PLPP5, SRSF7, CFL1, CBX3, HIKESHI, CST3, ASAH1, RFESD, HOPX, SNRPE, ISG20, GCA, TMSB10, TMA7, SRSF3, CTSS, CCT2, PTTG1, ATP5MF, RPF2, NOP10, CEACAM6, CAP1, NDUFB8, SSBP1, RPS18, CTSG, AZU1, HLA-DRA, MYL12A, PSAP, FCN1

Column: 13045_2020_941_MOESM14_ESM.xlsx-P23-gene
Caption: BMMCs. We used Microwell-seq on three healthy donors and established the analysis pipeline (Fig. S**1**)  Additional file 14: Table S1. Marker genes of individual t-SNE map
Genes (404): UBE2V2, PRTN3, ENO1, TMEM156, PRDX2, FTL, UQCC2, RETN, BLOC1S1, DEFA4, S100A8, MT-CO1, H2AZ1, GSTP1, CCT2, HLA-A, LST1, ATP5PD, GNLY, RPL26, LTA4H, CYCS, CFL1, HERPUD1, SOX4, RPS27, TAF9, NDUFA1, IL32, GYPA, SRI, ACP1, MAGOH, FKBP1A, HBG2, TMA7, PET100, CDA, AHSP, MT-ATP8, GCA, B2M, PSMB6, PTTG1, NDUFB3, CBX3, CD99, HINT1, ATP5MC1, SLC25A37, METAP2, DEFA3, PSMA2, RPF2, TMEM59, GAPDH, ARF4, CD74, AK6, RPS3A, PLAC8, POLR2K, GIMAP7, PTPRC, SEC61G, GYPB, ARPC3, RPA3, RHAG, HBA1, CD63, PFDN4, MRPL33, AKR1C3, UBE2T, SEC11C, UQCRB, TRMT112, SNRPG, TXNIP, NDUFB9, CD3D, NDUFA6, MZB1, RAC2, TMSB4X, SPCS2, PABPC1, NDUFS5, NDUFB6, NUCB2, SPN, POMP, RPL29, PCNA, VDAC3, DNAJC19, HSP90B1, RFESD, MS4A3, DAZAP2, LYZ, GLRX, OAT, MT-ND4L, SLPI, VAMP8, HMGN1, EIF3H, ALOX5AP, DBI, ATP5IF1, RBM8A, S100A10, PCBP1, HSPA8, TFF3, POLR2I, LSM5, JCHAIN, NPM1, RAB27A, SSR2, OAZ1, ACTB, MNDA, PRR13, ATP5PO, PLBD1, SUMO1, CYBB, S100A12, CD36, COX7B, TUBA1B, SEC61B, HMBS, CAP1, OLFM4, SOD1, CCL4, TMSB10, VBP1, MRPL22, XBP1, FKBP11, SVIP, DECR1, DYNLL1, EEF1E1, ISG20, SRSF7, PIN4, RGCC, ZNF706, FKBP2, MYDGF, ELOC, JTB, ARPC5, NEDD8, SRGN, TNFRSF17, GYPC, ENY2, NPC2, EIF3E, SSR4, H2AZ2, HLA-B, ANP32B, ZFP36L2, HMGB1, EMB, MRPL51, COX6A1, NDUFB8, CD59, MS4A7, HBA2, HSP90AB1, PCLAF, CYSTM1, GNG5, REXO2, SLC4A1, HLA-C, CARD16, SAT1, MYL4, MMP8, SELL, COX5A, KGD4, MGST3, NKG7, RPS18, PGLYRP1, TIMP1, PRDX6, EEF1B2, ATP6V0E1, CD24, COX8A, CA1, CD52, SELENOK, MPC2, TKT, HLA-DPA1, CAT, SEC62, RNASE2, TMED9, ATP5ME, FCGR3A, RTRAF, ANXA1, CALM1, GNAS, HCST, NDUFA2, UROD, YBX1, EAF2, MRPL52, ANXA2, ERH, SNRPF, RGL4, MRPL13, OST4, CD48, RACK1, HBM, CLEC2B, ATP5F1C, MPO, PPIA, HBD, CKS2, HSPE1, IFITM3, PSME2, IL2RG, CSTB, HSP90AA1, ATP5MF, SNRPD3, ARLN, AIF1, MYL6, CKS1B, FCER1G, CTSG, SERPINA1, ALAS2, IFITM2, ATP5MJ, MGST1, CRISP3, HMGB2, S100A11, ATP5PB, C1orf162, PFN1, COX17, SH3BGRL3, RHOA, GMFG, RAN, VPS29, TMEM258, FTH1, HIKESHI, DUSP1, SH3BGRL, POLR2L, PSMB3, NDUFC1, EIF2S2, SUPT4H1, CLC, TALDO1, TYROBP, DERL3, SNRPC, ATG3, TMEM14C, CTSS, P4HB, ARHGDIB, HIGD1A, SYNGR1, S100P, SSBP1, ATP5MC3, NHP2, ACTR2, HEMGN, CA2, RGS2, FCN1, CEACAM8, ARL6IP5, PLPP5, ATRAID, ANXA3, PSMA4, S100A9, COX5B, VIM, CYBA, LCP1, ROMO1, RPL22L1, BOLA3, SUB1, EDF1, HBB, CCL5, DPY30, TMEM14B, RNASE3, TFRC, CSTA, RPL7, LGALS1, CAMP, BLVRB, GSTO1, SMIM24, S100A4, CENPW, SLIRP, TMBIM6, ACTG1, NAP1L1, DYNLT1, RPS4X, NDUFB7, NDUFAB1, LCN2, GZMA, LRRFIP1, TPRKB, DUT, SNRPD1, TUBB, OSTC, NDUFA13, HLA-E, LTF, DNAJC15, ARPC2, CEACAM6, PPIB, PSAP, HLA-DRA, SPCS1, SNRPE, NCOR2, RBX1, STMP1, NDUFB1, MYL12A, ELANE, CST3, TCN1, S100A6, CALM2, MICOS10, AZU1, SSR3, ITGB2, PRDX4, NME1, CAPZB, ANAPC11, SRSF3, NOP10, PRDX3, TIMM8B, BPI, NDUFA11, RBIS, PA2G4, SPCS3, RPS26, TSPO, SERPINB1, CDKN1C, MYH9, SPINK2, LSM3, MRPL27, UQCRQ, PRDX5, ASAH1, ARL6IP1, CST7, HOPX, SLC25A5, NAA38

Column: 13045_2020_941_MOESM14_ESM.xlsx-P24-Unnamed_0
Caption: BMMCs. We used Microwell-seq on three healthy donors and established the analysis pipeline (Fig. S**1**)  Additional file 14: Table S1. Marker genes of individual t-SNE map
Genes (221): TENT5A, ACTB, UCP2, TMEM59, CD38, SLC25A39, HBM, SRI, ELOB, CD74, PDIA6, KLF1, ATP5F1E, GLRX, TSPO2, CA1, TUBA1B, PCLAF, LSM5, PLPP5, RHEX, TOP2A, TNFRSF17, MTDH, AHSP, DAD1, C1orf162, PTTG1, HNRNPA2B1, LMAN2, AKR1C3, ITM2C, EAF2, MIF, SEC61B, HEMGN, ZNF706, SPCS2, GUK1, PRDX4, SLC25A5, SEC61G, FTH1, HNRNPH3, PRTN3, NDUFB4, MPC2, NUSAP1, LDHB, ISG20, CEACAM8, SUB1, SELL, RPN2, ATP5MC1, BSG, CKS2, SRSF5, UQCRQ, ARF1, ATP5MC3, S100A6, MINPP1, CDK1, S100A11, GYPA, SOX4, CYC1, TUBB4B, NDUFB6, LXN, PKM, ERLEC1, TKTL1, HLA-E, CALM3, CALM1, ACTG1, CYBA, SPCS1, ARF4, ATP5PF, CA2, TMEM14C, CD99, SEC11C, CREG1, RAD23A, SPCS3, PPIB, PRDX2, SERP1, NDUFA3, COX6A1, NDUFAF3, NDUFAB1, CCT6A, BLVRB, CD36, RHAG, RFLNB, CTSD, TSPO, OSTC, TUBB, MANF, DERL3, PSMB6, POLR2L, GLRX5, FKBP2, XBP1, NDUFA1, SSR2, MRPL51, LST1, H2AZ1, S100A12, PFN1, SNRPG, SEC62, CD44, MGST1, SELENOP, H2AZ2, COPE, RPL10, GYPB, TMEM258, DBI, CLCN1, EIF1AY, OST4, HP1BP3, SRSF3, SLC4A1, HAGH, KPNA2, CDC20, RBX1, GSTP1, YBX1, FKBP1A, CCNB1, RAB27A, CKS1B, SSR4, RETN, TKT, LCP1, SNCA, EIF3H, MZB1, HLA-C, JCHAIN, ALAS2, TIMM8B, SAP18, UBE2J1, SLC25A37, CD24, RAC2, TRAM1, HSP90B1, SOD1, BPI, CD59, PSMD8, COPZ1, SSR3, MYB, SELENOK, PSAP, HSPA5, TMBIM6, SLIRP, CXCR4, PSMA7, UROD, CYCS, CCNB2, HERPUD1, COX5A, SMC4, CHCHD2, RPL36AL, RPS18, ERP29, TFRC, ANP32B, SERPINB1, SSBP1, RSL1D1, CD53, ALOX5AP, MYL6, GCA, CDKN3, KDELR2, GYPC, SDF2L1, ARHGDIB, ARL6IP1, NOP10, EDF1, GHITM, FCN1, CPA3, BTF3, FKBP11, TYROBP, UBE2C, PSME2, TUBA1C, MYL12A, TMED9, POMP, MYDGF, ATP5IF1, HMBS, LAPTM5

Column: 13045_2020_941_MOESM14_ESM.xlsx-P24-gene
Caption: BMMCs. We used Microwell-seq on three healthy donors and established the analysis pipeline (Fig. S**1**)  Additional file 14: Table S1. Marker genes of individual t-SNE map
Genes (253): CA1, POLR2L, MPO, TSPO, SERPINB1, LDHB, PTTG1, ATP5MC3, SPCS1, RPL36AL, GUK1, CYCS, HP1BP3, MPC2, S100A8, RFLNB, S100A6, RNASE2, PSME2, S100A9, CXCR4, P4HB, NDUFA3, HCST, MYB, CCNB2, TMBIM6, LCP1, SSR2, LAPTM5, CDKN3, HNRNPH3, HSPA5, DEFB1, DBI, SPCS2, SERP1, HNRNPA2B1, EDF1, FTH1, AHSP, RHAG, H2AZ1, TMEM59, TIMM8B, CYC1, ARF1, SLIRP, CD38, PFN1, GLRX, TUBA1B, FKBP11, RETN, OSTC, HMGB2, OST4, PDIA6, TNFRSF17, DAD1, EIF1AY, HLA-B, SLC4A1, MZB1, MINPP1, EAF2, FCN1, ACTG1, SLC25A5, TMED9, GYPA, HLA-C, CD36, SNCA, ALAS2, CHCHD2, CTSD, LXN, ISG20, CKS2, HMBS, TUBA1C, GRN, RNASE3, EIF3H, ITM2C, PCLAF, CD74, RPL10, NDUFB4, ATP5IF1, COX6A1, CD99, ARF4, LSM5, CCT6A, UROD, SUB1, HSP90B1, HBD, TUBB4B, TMEM258, HMGB1, CD59, PRDX2, LST1, BLVRB, C1orf162, SPCS3, AKR1C3, CYBA, BEX1, GCA, SEC61B, LYZ, SRI, CA2, AZU1, SRSF3, SOD1, FKBP2, CTSG, CD53, MGST1, ANP32B, SLC25A37, H2AZ2, NDUFB6, BPI, MYL6, DEFA4, SAP18, SRSF5, TENT5A, ERP29, HLA-E, KLF1, RAN, ERLEC1, SNRPG, TKT, CCNB1, BSG, CD24, YBX1, ARHGDIB, KDELR2, POMP, ZNF706, SEC11C, CLC, CDC20, CDK1, CREG1, BTF3, ATP5F1E, UQCRQ, JCHAIN, HEMGN, GYPB, TMEM14C, PSAP, MIF, B2M, SSBP1, MYL12A, TYROBP, HAGH, HNRNPA1, UBE2C, SSR3, S100A12, TFRC, CKS1B, S100A11, RPS18, GSTP1, NUSAP1, UCP2, RPN2, RHEX, SLC25A39, CITED2, CD44, STMN1, FKBP1A, MANF, LMAN2, RAB27A, KPNA2, XBP1, PLAC8, HERPUD1, PRDX4, TUBB, SELENOP, TOP2A, ARL6IP1, SEC61G, GYPC, COPE, TRAM1, RAC2, CPA3, MS4A3, CALM3, PRTN3, HBA2, COX5A, UBE2J1, SOX4, MTDH, CALM2, MRPL51, SDF2L1, ALOX5AP, COPZ1, PKM, HBM, TMSB4X, ELOB, ELANE, HBB, HBA1, SMC4, GHITM, PSMB6, SELENOK, NOP10, DERL3, MYDGF, RBX1, SSR4, RNASEH2C, SELL, SEC62, NDUFAB1, SRGN, PSMA7, ACTB, RSL1D1, NDUFAF3, PLPP5, CEACAM8, PPIB, NDUFA1, CALM1, ATP5MC1, ATP5PF, VIM, PSMD8, GLRX5, RAD23A

Column: 13045_2020_941_MOESM14_ESM.xlsx-P25-Unnamed_0; 13045_2020_941_MOESM14_ESM.xlsx-P25-gene
Caption: BMMCs. We used Microwell-seq on three healthy donors and established the analysis pipeline (Fig. S**1**)  Additional file 14: Table S1. Marker genes of individual t-SNE map
Genes (479): TXNIP, RPL35A, EAF2, CD36, MRPL22, MIF, HMGN1, SEC61B, HSPD1, REEP5, NHP2, PFDN5, RPS13, RPS10, PGK1, TMED10, SSR3, TPT1, SSBP1, FCGR3A, AHSP, HEMGN, SVIP, VCAN, VDAC3, EIF3M, C1orf162, CA1, CD63, CCT6A, ZNF706, DAZAP2, PPIA, RPS8, S100A6, ATP5MC1, PSMB1, MYDGF, SYNGR1, NPM1, RPL3, CD58, AIF1, GSTM3, C9orf78, UQCRQ, RTN4, RPS19, COMMD6, ZFP36L2, SRI, EXOSC8, CFD, ARL6IP1, CKS2, SPINK2, HMBS, OST4, CTSB, MRPS21, RPL12, GUK1, SON, PFN1, HLA-C, APOC1, MT-CO3, NDUFA2, AKR1C3, SNX3, UROD, EEF1B2, GYPB, UBB, CST7, TMSB4X, ATP5F1E, ACTG1, OAZ1, RPL18A, RANBP1, CAP1, BOLA3, MT-ND2, RPS14, TMEM258, ATP5PB, CARD16, CKS1B, FTH1, RPS24, SNU13, FCER1G, ARF4, NDUFB1, RPS15A, MRPL33, ISCU, HSP90AA1, CDKN3, PCMT1, PRDX4, DDX5, COTL1, DERL3, RPL27A, ARPC1B, EEF1A1, S100A10, CYCS, BTG1, RBX1, SEC11C, SPCS2, ABRACL, ATP6V0E1, RPL24, SNRPF, CSTB, DECR1, RPLP2, CSTA, RPS28, RPS5, PRDX2, UBE2C, COX8A, ANXA2, RPS3A, RPS26, H3-3B, LYZ, RPS11, HLA-B, GMFG, BRK1, RPL21, CTSG, METTL5, CST3, SUB1, GSTP1, GZMA, YBX1, SPCS3, HCST, FBXO7, RPL13, TOMM7, BTF3, RPL23A, TSLIG1, RPS29, BLOC1S1, CHCHD2, RPL36A, NDUFA6, ELOB, ARHGDIB, EIF4A2, UBA52, MT-ND1, CALM2, CD164, NUCB2, RPS21, PSMB6, HSP90AB1, RPL37, RPL5, TSPO, IFITM3, EIF3H, RAN, BPI, EEF2, PTTG1, MT-CYB, RPL41, TNFRSF17, CLC, TIMP1, YBX3, UBC, EMC3, SRSF7, RPL30, RPS4X, PRTN3, SNRPG, RPS3, FECH, TAGLN2, RPL8, NDUFA9, CPVL, TMSB10, RPL31, TBCA, MT-ATP6, TXN, CFL1, RPL29, CAPZA2, CD14, CD9, LUC7L3, NDUFB9, HSPA5, SRGN, RPL35, PABPC1, FKBP2, LXN, NDUFB4, SOD1, CCL5, MNDA, TFDP1, NDUFS5, ISG20, SDCBP, TNFSF10, PSAP, RPS27, S100A4, F13A1, PCLAF, EIF3E, RPS27A, NDUFS6, NDUFB6, ZCRB1, CASP1, DPM2, COX7A2L, IL2RG, FKBP1A, NME1, SNCA, SERPINA1, H2AC6, SLC25A39, NDUFAB1, MYL12A, GTSF1, LDHB, RPS25, S100A11, REXO2, ALOX5AP, RNASE3, HLA-A, LGALS1, ANXA1, TMEM14C, SNRPE, RPL26, BSG, RPS6, RPS2, GPX4, RPL6, UBE2T, RAP1A, LMAN2, HSPE1, HNRNPA1, HMGB1, ARPC5, RPS18, ITM2B, LST1, SEC62, NDUFC1, HERPUD1, TMBIM6, EIF5B, CA2, HSP90B1, COX5B, MT-ND4L, MYL6, CDK1, MT-CO2, SELENOK, ERH, GYPC, RPL36AL, LAPTM5, TYROBP, COX7B, ATP5IF1, METAP2, CENPW, OSTC, RPS16, HSBP1, ANP32B, RPL18, RPL22, NAP1L1, RPL10, SLC25A6, MPO, HBA1, PPT1, CD52, ACTB, TUBA1B, MGST1, GYPA, COX17, RPSA, SLC25A37, PPBP, FCN1, PDCD10, NUSAP1, RHCE, CTSS, MZB1, ALAS2, RPL22L1, HINT1, ANAPC11, RHAG, RPL34, NEDD8, DEFA3, SERPINB1, FAU, EIF1, RPA3, GTF3C6, PTMA, B2M, RPS17, RPL13A, CENPN, ARL6IP5, RSU1, MT-ND3, MACROH2A1, RPL27, WDR83OS, MPC2, SSR2, MT-CO1, UCP2, RPL28, RPL7A, HMGB2, TNFSF13B, RPL10A, GYPE, HBB, YWHAB, RPS15, RSL1D1, GAPDH, SOX4, PSME2, RPS20, RPL39, RPL15, S100A9, RHOA, RPLP0, FTL, SLC4A1, HBD, NDUFB3, HLA-E, ATP5PD, TAF9, PLAC8, DNAJC8, RPL7, STMN1, DAD1, RPL11, ARPC2, PSMA2, PDIA6, PRDX3, RPL37A, ETFA, TMEM14B, JCHAIN, CLEC12A, SH3BGRL, MICOS10, RPL19, ATP5MC2, ATP5MF, SNRPD2, BNIP3L, CD59, PCNP, SLIRP, DNAJC9, DBI, SRSF5, RACK1, XBP1, ATP5F1C, S100A8, KPNA2, CD24, NOP10, NPC2, RPS7, CALM1, HBA2, SEC61G, SAT1, CD74, BLVRB, RPL38, TFRC, PF4, UQCRH, H2AZ1, SLC25A5, PEBP1, SERF2, RPLP1, IFT25, ATP5MC3, MS4A6A, COPS9, CD53, RPS27L, RPS23, FOS, LCP1, DEFA4, EMP3, RPL32, AK6, PLEK, HBM, HLA-DRA, GNLY, HBG2, MS4A7, POLR2K, CX3CR1, VIM, SSR4, ENO1, STMP1, SH3BGRL3, CYBA, SRP9, RPS12, CAT, VAMP8, RPL36, CLIC1, ZWINT, RPL23, S100A12, RNASE2, PPIB, AZU1, ARPC3, TUBB1, IFITM2, ELANE, EIF2S2, ASAH1, RPL9, BEX3, NACA, MT-ND4, OAT, TUBB
